Paper: PMC9995359 (part 1 of 3)
Gene lists read by software from the paper's tables and supplementary files (Rummagene). Names were converted to human gene symbols, whatever the organism studied; row order is not kept.

Column: Table_2.xlsx-cluster_0-Unnamed_6
Caption: The FindAllMarkers function was used to identify differentially expressed genes (DEGs) across clusters ( **Supplementary Table 2**)  Click here for additional data file
Genes (151): ACTB ACTG1 ACTN1 ACTN4 ACTR3 ADGRE5 AHNAK ANXA2 ARID5B ATP6V0A2 ATP6V0E1 ATP8A1 BCL2A1 BIN2 BST2 CANX CAST CAT CBLB CCND2 CCND3 CCPG1 CCR7 CD164 CD2 CD4 CD7 CD8A CD8B CDC25B CELF2 CLIC1 CLTA CMTM6 CORO1A CRIP1 CSK CSRP1 CTLA4 CTSA CTSD CYTH4 DIAPH1 DOCK10 DOK2 ELOVL5 EMB EML4 ESYT1 ETHE1 EVA1B EZR FAU FCMR FGL2 FLII FLNA GIMAP4 GLRX GPI HIVEP2 HK1 HM13 HMGN1 HOPX HSP90B1 HSPA5 ID3 IFNGR1 IGF2R IKZF3 IL2RB INPP5D IQGAP1 IRF1 ITGA4 ITGB1 ITGB2 ITGB7 ITM2C JUNB KAT6B KLF3 KLF6 KLRK1 KRT18 LCP1 LCP2 LDHB LGALS1 LGALS3 LRRFIP1 LTA4H LTB MT-ATP6 MT-ATP8 MT-CO1 MT-CO2 MT-CO3 MT-CYB MT-ND4 MT-ND4L MT-ND6 MTPN MYO1F NCOR1 NISCH P4HB PFDN5 PFN1 PIP4K2A PLAC8 PLCL2 PLEC PPP1R12A PPT1 PRDM1 PTPRC RDX RGS1 ROCK1 RPL10A RPL12 RPL13A RPS11 RPS14 RPS15A RPS27 RPS7 S100A10 S100A5 S100A8 SAMHD1 SH2D1A SH2D3C SYNE1 SYTL1 TCF7 THY1 TLN1 TM9SF2 TNFRSF25 TRAT1 TRIM22 TSPAN5 TXNIP VIM WBP2 ZC3H12D ZDHHC20 ZFP36

Column: Table_2.xlsx-cluster_1-gene
Caption: The FindAllMarkers function was used to identify differentially expressed genes (DEGs) across clusters ( **Supplementary Table 2**)  Click here for additional data file
Genes (274): ABHD14B ABLIM1 ACTB ACTG1 ACTN1 ADD3 AGAP2 AHNAK ALDOC ANXA6 APRT ARHGAP27 ARPC4 ATAD3A ATP5IF1 ATP8A1 BBX BCL2 BST2 CALCOCO2 CAMTA2 CAPN1 CAPNS1 CARHSP1 CBLB CCND2 CCND3 CCR7 CCR9 CD226 CD27 CD28 CD37 CD5 CD52 CD6 CD74 CD8B CDK2AP2 CEBPZ CFAP298-TCP10L CFL1 CHST7 CISD3 CLDND1 CLEC2D CLIC1 CMTM6 CNN2 CNTRL CORO1B COTL1 COX8A CPD CRIP1 CRIP2 CRY2 CSK CSRP1 CSTA CTSB CXCR3 CXCR4 CYBA CYFIP2 CYTIP DDIT4 DDX3X DDX5 DEF6 DENND2D DGKA DNPH1 DUSP2 EMB EML4 EMP3 ENSA ERBIN ETHE1 F12 FAM177A1 FAM89B FBXO6 FCGRT FGD3 FGL2 FLII FOS FOXP1 FURIN GALK1 GALNT12 GALNT17 GBGT1 GIMAP4 GLRX GMFB GNG2 GPX1 GRK6 GSTO1 HERPUD1 HIPK2 HMGB2 HMGN3 HNRNPLL HSPA5 HSPB1 IAH1 ICOS IER2 IGFLR1 IL12RB2 IL18R1 IL2RG IL7R INPP4B INPP5D IRF2BP2 IRF5 ISG20 ITGB1 ITGB7 ITK JAK2 JAML JMJD1C JUNB KLF3 KRTCAP3 LAPTM5 LAT LBH LCP2 LEF1 LGALS1 LNPEP LSP1 MACF1 MED15 MGST3 MROH1 MRTFA MT-ATP6 MT-ATP8 MT-CO1 MT-CO2 MT-CO3 MT-CYB MT-ND1 MT-ND2 MT-ND3 MT-ND4 MT-ND4L MT-ND5 MT-ND6 MVB12A MYCBP2 MYL6 MYO1F NDUFB2 NFATC2 NFATC3 NISCH NME1 NME2 NOP10 NRM PABPC1 PAFAH1B3 PDE4B PDLIM1 PHACTR2 PIK3R1 PLAAT4 PLAC8 PLD3 PLIN2 PM20D2 PPIE PPP1CA PPP1R18 PRDX1 PRDX4 PRELID1 PRR5 PRUNE2 PSMB10 PSMB9 PSME2 PTPRC RAB1B RAB37 RABAC1 RASSF7 RBM39 RCAN2 REL RGS1 RGS10 RGS19 RHOF RIDA RINL RNH1 RPS11 RPS28 S100A10 S100A11 S100A8 SATB1 SEC61B SECISBP2 SELENOW SELL SETD2 SF3B1 SF3B5 SH2D3C SH3BGRL3 SIT1 SLA SLC25A5 SLC25A6 SLC2A3 SLC38A2 SLC66A3 SMC4 SMC6 SMCHD1 SMDT1 SNX10 SOD2 SORL1 SP110 SPNS1 SPTBN1 SRRM2 SSH2 STK17B STK38 STMN1 SYNE1 SYTL1 TAGAP TAGLN2 TAX1BP3 TBC1D5 TCEA3 TMED3 TMEM106C TMEM132A TMEM154 TMEM167A TNFRSF25 TPM4 TRA2B TRAT1 TRIM22 TUBA4A TUSC3 UNC119 UNC93B1 UTRN VAMP8 VIM WSB1 WWOX YEATS2 YPEL3 ZC3H12D ZFP36 ZFP36L2

Column: Table_2.xlsx-cluster_2-gene
Caption: The FindAllMarkers function was used to identify differentially expressed genes (DEGs) across clusters ( **Supplementary Table 2**)  Click here for additional data file
Genes (501): ABHD14B ACAP1 ACAP2 ACOT9 ACTB ACTG1 ACTN1 ACTN4 ACTR2 ACTR3 ADGRE5 AHNAK AKAP11 AKAP13 AKNA ALDOC ANXA1 ANXA2 ANXA6 AP1B1 ARHGAP30 ARHGAP4 ARHGDIA ARHGDIB ARHGEF6 ARPC1B ARPC4 ARPC5 ARRDC2 ATAD3A ATP10A ATP2A3 ATP6V0A2 B2M BAG1 BBX BCL2A1 BHLHE40 BIN2 BIRC6 BRIX1 BST2 C8orf76 CALM2 CALR CAMK4 CANX CAPG CAPZB CARD19 CARHSP1 CAST CAT CBLB CCDC85B CCDC88B CCND3 CCPG1 CCR7 CD164 CD2 CD226 CD27 CD28 CD37 CD3D CD3G CD4 CD44 CD52 CD53 CD6 CD63 CD7 CD74 CD79A CD84 CD8B CDADC1 CDK2AP2 CEBPZ CELF2 CFAP298-TCP10L CFB CFL1 CHD4 CISD3 CLASRP CLEC2D CLIC1 CLTA CNKSR3 CNN2 CNPY3 COQ10B COQ8A CORO1A CORO1B COX8A CPD CPT1A CREM CRIP1 CRIPT CRLF3 CRY2 CSK CSRP1 CSTA CTLA4 CTPS1 CTSA CTSD CXCR4 CYBA CYTH4 DBI DDIT4 DDX6 DEF6 DGKA DGKZ DIAPH1 DNAJA1 DNASE1L1 DOCK2 DOK2 DTX3L DYNC1H1 DYRK1B EIF3G EIF4A2 EIF4B EIF4G1 EIF4G2 ELOVL5 EMB EMC3 EML4 EMP3 EPHX1 ERAP1 ERBIN ESYT1 ETHE1 EZR FAM107B FAM241A FAM89B FAS FAU FCMR FGD3 FGL2 FLI1 FLII FLNA FLOT1 FMNL1 FOS FXYD5 FYN GAK GAPDH GATA3 GBP1 GIMAP4 GLIPR1 GLRX GLS GNAI2 GNAS GNB2 GNG2 GPX1 GRK6 GSN GYG1 H2BC21 HCLS1 HK1 HM13 HMGN1 HMGN3 HNRNPA1 HNRNPDL HOPX HSP90B1 HSPA5 HUWE1 IAH1 ICOS IER2 IFI30 IFNGR1 IFT20 IGF2R IKZF3 IL17RA IL18R1 IL21R IL2RB IL2RG IL4R IMPDH2 INPP4B INPP5D IQGAP1 IRF1 ISG20 ITGA4 ITGAE ITGB1 ITGB2 ITGB7 ITK ITM2C JAK3 JPT1 KCNAB2 KMT2A KTI12 LACTB2 LAPTM5 LBH LBR LCP1 LCP2 LEF1 LGALS1 LGALS3 LGALS9 LIMD2 LLPH LNPEP LRRFIP1 LSP1 LTA4H LTB LYST M6PR MAP4 MAP4K1 MAP4K2 MAPK1 MBNL1 MLLT3 MMD MOB2 MROH1 MSN MT-ATP6 MT-ATP8 MT-CO3 MT-CYB MT-ND2 MT-ND3 MT-ND4 MTDH MTPN MYC MYCBP2 MYH9 MYL6 MYO1F MYO9B NAA16 NACA NACA2 NAPEPLD NCKAP1L NCOR1 NEIL1 NFATC2 NHERF1 NLRC5 NME1 NME2 NOP53 NOTCH2 NPDC1 NPM1 NR1H2 NUCB1 OGA OPTN OS9 PAK2 PCBP4 PDCD6 PDE3B PDE4B PDIA3 PDLIM1 PDLIM2 PFN1 PGK1 PGLS PHACTR2 PIK3IP1 PIP4K2A PKN1 PLAAT4 PLAC8 PLEC PM20D2 PMVK PPP1CA PPP1R12A PPP1R18 PPP1R9B PPT1 PQBP1 PRDM1 PRDX1 PRKCQ PRKCSH PSAP PSEN2 PSMA5 PSMB10 PSME2 PTOV1 PTPN6 PTPRC RAB1B RAB27A RAC2 RALBP1 RAP1B RARA RASSF7 RCAN3 RCN3 RDX REEP5 RGS1 RGS10 RGS19 RHOG RILPL2 RIPK3 RNASEK RNF5 RNH1 ROCK1 RPL10A RPL11 RPL12 RPL13 RPL14 RPL15 RPL18 RPL19 RPL21 RPL22 RPL23 RPL24 RPL26 RPL27 RPL27A RPL32 RPL35 RPL35A RPL37A RPL5 RPL7 RPL8 RPL9 RPN1 RPN2 RPS12 RPS13 RPS14 RPS15A RPS17 RPS23 RPS24 RPS25 RPS27A RPS28 RPS3 RPS4X RPS5 RPS6 RPS6KA1 RPS7 RPSA S100A10 S100A11 S100A5 S100A8 S1PR1 SASH3 SATB1 SCML4 SDF2L1 SEC11C SEC61B SELENOT SELENOW SELL SH2D1A SH2D3C SH3BGRL3 SH3BP1 SHISA5 SIPA1 SIT1 SLA SLBP SLC25A5 SLC25A6 SLC2A3 SLC3A2 SLC9A9 SMG1 SND1 SNRK SNX10 SP110 SPNS1 SRGN SRSF10 SRSF5 SRSF7 SSBP4 SSH2 STAT3 STAT4 STK10 STK38 STMN1 STRADA SYNE1 SYTL1 TAB2 TAGAP TAP1 TAPBP TBCB TCF7 TERF2IP THY1 TLN1 TM9SF2 TMC6 TMED3 TMEM132A TMEM154 TMEM165 TMEM167A TMEM259 TMEM71 TMT1A TNFAIP3 TNFRSF25 TNFSF8 TOMM34 TOPORS TOR1AIP1 TP53I13 TPI1 TPM3 TPR TRA2B TRAFD1 TRAM1 TRAT1 TRIM22 TRIP12 TSC22D3 TSPAN3 TSPO TXK TXNIP UAP1 UBA52 UBE2B UBE2F UBE2Q2 UBR4 UCP2 UNC119 UNC93B1 USP15 UTP3 UTRN VIM VPS28 WAS WBP2 WDR1 YEATS2 YWHAB YWHAH ZDHHC20 ZFP36 ZFP36L2 ZGPAT ZNF292

Column: Table_2.xlsx-cluster_3-gene
Caption: The FindAllMarkers function was used to identify differentially expressed genes (DEGs) across clusters ( **Supplementary Table 2**)  Click here for additional data file
Genes (524): ABHD14B ACAP2 ACOT9 ACTB ACTG1 ACTN1 ACTN4 ACTR2 ACTR3 ADGRE5 AHNAK AKAP11 AKAP13 AKNA ALDOC ANKRD12 ANXA1 ANXA2 ANXA6 ARHGAP30 ARHGAP4 ARHGDIA ARHGDIB ARHGEF6 ARPC1B ARPC4 ARPC5 ARRDC2 ATAD3A ATP2A3 ATP6AP2 ATP6V0A2 B2M BAG1 BAZ2A BBX BCL2A1 BHLHE40 BIN2 BIRC6 BPTF BST2 BUD23 C8orf76 CALM2 CALR CANX CAPG CAPN1 CAPN10 CAPNS1 CAPZB CARHSP1 CAST CAT CC2D1B CCDC85B CCDC88B CCND3 CCPG1 CCR7 CD164 CD2 CD226 CD28 CD37 CD3D CD44 CD52 CD6 CD63 CD7 CD74 CD79A CD84 CD8B CDADC1 CDC25B CDC42SE1 CDC50A CDK2AP2 CELF2 CFAP298-TCP10L CFB CFL1 CHD4 CISD3 CLASRP CLEC2D CLIC1 CLTA CNKSR3 COQ10B COQ8A CORO1A CORO1B CPD CPT1A CRIP1 CRIPT CRLF3 CRY2 CSK CSRP1 CSTA CTLA4 CTPS1 CTSA CTSD CYBA CYTH4 DDOST DEF6 DGKA DGKZ DIAPH1 DOCK11 DOCK2 DOK2 DTX3L DUSP2 DYNC1H1 DYRK1B EEF1A1 EEF1B2 EEF1D EIF1B EIF2S3 EIF3D EIF3G EIF4B EIF4G1 ELOVL5 EMB EMC3 EML4 EMP3 ENSA EPHX1 ERAP1 ESYT1 ETHE1 ETS1 EZR FAM241A FAM89B FAS FAU FCMR FGD3 FGL2 FLI1 FLII FLNA FLOT1 FMNL1 FXYD5 FYN GAK GALK1 GAPDH GATA3 GBP1 GGTA1 GIMAP4 GIT2 GLIPR1 GLS GMFB GNAI2 GNAS GNB2 GNG2 GPX1 GRAMD2B GRK6 GSN GYG1 HCLS1 HK1 HM13 HMGN1 HMGN3 HNRNPA1 HOMER2 HOOK3 HOPX HSP90B1 HSPA5 HSPB1 HUWE1 IAH1 ICOS IFI30 IFNGR1 IFT20 IGF2R IKZF3 IL17RA IL18R1 IL21R IL2RB IL2RG IL4R IL7R IMPDH2 INPP5D IQGAP1 IQSEC1 IRF1 ISG20 ITGA4 ITGB1 ITGB2 ITGB7 ITM2C ITPR2 JAK3 KCNAB2 KIF21B KIF5B KLF3 KLF6 KMT2A LACTB2 LAPTM5 LBR LCP1 LCP2 LEF1 LGALS1 LGALS3 LGALS9 LIMD2 LRRFIP1 LSP1 LTA4H LTB LYST M6PR MAP4 MAP4K1 MAP4K2 MAP7D1 MAPK1 MBNL1 MDFIC MGAT4A MGST3 MLLT3 MOB1A MOB2 MORC3 MROH1 MSN MT-CO1 MT-CO2 MTPN MVB12A MYC MYCBP2 MYD88 MYH9 MYL6 MYO1F MYO9B NAA16 NACA NAPEPLD NCKAP1L NCOA7 NCOR1 NEIL1 NFATC2 NFATC3 NHERF1 NLRC5 NME2 NOP53 NOTCH2 NPDC1 NPM1 NR1H2 NR3C1 NUBP2 NUCB1 OGA OPTN OS9 OTUD5 PAFAH1B1 PAK2 PCBP4 PDE3B PDE4B PDIA3 PDLIM1 PEBP1 PFDN5 PFN1 PGLS PHACTR2 PHIP PIGT PIP4K2A PLAC8 PLEC PM20D2 PMVK PPA2 PPP1CA PPP1R12A PPP1R18 PPP1R9B PPT1 PQBP1 PRDM1 PRDX4 PRKCQ PRKCSH PRRC2A PRRC2C PSAP PSEN2 PSENEN PSMA5 PSMB10 PSMB9 PSME2 PSTPIP1 PTPN1 PTPN6 PTPRC PYGB RAB10 RAB11A RAB1B RAB27A RAB4B RABAC1 RAC2 RALBP1 RAP1B RARA RASSF7 RCAN3 RDX REEP5 RGS10 RGS19 RHOA RHOG RILPL2 RIPK3 RIPOR2 RNASEK RNF5 RNH1 ROCK1 RPL10A RPL11 RPL12 RPL13 RPL14 RPL15 RPL18 RPL19 RPL21 RPL22 RPL23 RPL24 RPL26 RPL27 RPL27A RPL31 RPL32 RPL35 RPL35A RPL36A RPL36AL RPL37A RPL5 RPL7 RPL8 RPL9 RPLP0 RPN1 RPN2 RPS12 RPS13 RPS14 RPS15A RPS17 RPS21 RPS23 RPS25 RPS27 RPS27A RPS28 RPS3 RPS4X RPS5 RPS6 RPS6KA1 RPS7 RPSA S100A10 S100A11 S100A5 S100A8 S1PR1 SATB1 SCML4 SDF2L1 SEC11C SEC61B SECISBP2 SELENOF SELENOW SELL SELPLG SEPTIN6 SERINC1 SH2D1A SH2D3C SH3BGRL3 SH3KBP1 SHARPIN SHISA5 SIT1 SLA SLBP SLC25A5 SLC2A3 SLC3A2 SLC66A3 SLC9A9 SMARCA4 SMC5 SMG1 SMPD2 SND1 SNRPD2 SNRPG SPSB3 SRGN SRSF5 SSBP4 ST13 STAT3 STAT4 STK10 STK17B STMN1 STRADA SUN2 SYNE1 SYTL1 TAB2 TAGLN2 TAP1 TAPBP TBCB TCF7 TERF2IP TGFB1 THY1 TLN1 TM9SF2 TMED3 TMED9 TMEM132A TMEM154 TMEM165 TMEM259 TMEM71 TMSB10 TMT1A TNFAIP3 TNFRSF25 TNFSF10 TNFSF8 TOMM34 TOP1 TOR1AIP1 TP53I13 TPI1 TPM3 TPR TRA2B TRAFD1 TRAM1 TRANK1 TRAT1 TRIM22 TRIP12 TSPO TTC31 TXK TXNIP UAP1 UBA52 UBE2F UBR4 UBXN4 UCP2 UNC119 UNC93B1 USP15 UTP3 UTRN VCP VIM VPS13D VPS28 WDR1 ZDHHC20 ZFP36 ZFP36L1 ZFP36L2 ZGPAT ZNF292 ZNF414 ZNF512B

Column: Table_2.xlsx-cluster_4-gene
Caption: The FindAllMarkers function was used to identify differentially expressed genes (DEGs) across clusters ( **Supplementary Table 2**)  Click here for additional data file
Genes (239): ACIN1 ACP5 ADD3 AHNAK AKAP13 ANKRD11 ANKRD12 APBB1IP APOBR ARHGAP27 ATAD3A ATP8A1 ATRX BBX BCLAF1 BST2 BTG2 CALY CARHSP1 CBLB CCND2 CCND3 CCR7 CCR9 CD164 CD27 CD4 CD44 CD5 CD52 CD6 CD79A CD84 CD8B CDKN1B CEBPZ CELF4 CFAP298-TCP10L CISH CLASRP CLEC2D CLIC1 CMA1 CMTM6 CNTRL CRIP1 CRIP2 CSRP1 CSTA CTSA CTSB CXCR3 CXCR4 CYFIP2 CYLD CYTH1 CYTIP DCTN1 DDIT4 DDX3X DDX5 DDX6 DKC1 EEF1A1 EPHX1 ERBIN ETHE1 FAR2 FCMR FGD3 FNBP4 GABARAPL2 GALK1 GALNT12 GALNT17 GBP1 GGTA1 GLG1 GLIPR1 GSDMA HERPUD1 HIF1A HIVEP3 HLTF HMGB2 HMGN3 HNRNPA1 HOPX HSPA8 IGFLR1 IKZF3 IL12RB2 IL16 IL18R1 IL2RB IL4R IL7R INPP5D IRF1 ISG20 ITGB1 ITK ITPR2 JUNB JUND KIF21B KLRG1 KLRK1 KMT2E KRT18 KRTCAP3 LDHB LEF1 LGALS1 LTB LUC7L2 MACF1 MAP3K1 MAPRE2 MCL1 MED15 MGST3 MT-ATP6 MT-CYB MT-ND4L MVB12A MYCBP2 NAPEPLD NME1 NOP10 NR3C1 ODC1 PDLIM1 PEBP1 PHACTR2 PHC3 PHF3 PIK3R1 PLAAT4 PLAC8 PLIN2 PM20D2 PNISR PNPLA8 PPM1D PPP1R14B PRKCQ PRR5 PRRC2C PSMB9 PTP4A1 PTPRC PUM1 RAB1B RAB25 RAB27A RACK1 RAF1 RASA3 RBM33 RBM39 RCN3 RDX RESF1 RGS1 RGS10 RGS19 RPL18 RPL3 RPL7A RPLP0 RPS10 RPS18 RPS23 RPS24 RPS4X RPSA S100A10 S100A5 S100A8 SEC61B SELENOW SELL SEMA4D SERBP1 SERINC3 SETD2 SF3B1 SH2D2A SH3BGRL3 SH3KBP1 SLC38A2 SLTM SMC4 SMC6 SMCHD1 SOD2 SP110 SP140 SPTAN1 SPTBN1 SRRM2 SRSF5 SSH2 SSR4 STK17B STK38 STMN1 SUN2 SYNE1 SYTL3 TAPBP TBC1D5 TCEA3 TCF7 TFPT TLK1 TMBIM6 TMEM154 TMT1A TOP2B TOPORS TPT1 TRA2B TRAT1 TRIM22 TSPO TTC31 TXNIP UNC93B1 UTP3 VASP VIM VPS13B VPS13D VSTM1 XRN1 ZNF292 ZNF683

Column: Table_2.xlsx-cluster_5-gene
Caption: The FindAllMarkers function was used to identify differentially expressed genes (DEGs) across clusters ( **Supplementary Table 2**)  Click here for additional data file
Genes (233): ABLIM1 ACOT9 ACP5 ACTN1 ADAM19 ADIRF AHNAK ALDOC ANAPC2 ANKRD11 ANXA1 ANXA2 AP3M2 APBB1IP ARHGAP27 ARRB2 ATAD3A ATOX1 ATP6V0E1 ATP8A1 ATRX BCL2A1 BHLHE40 BIN1 BPTF BST2 BTG2 CALM2 CAMKK2 CAPG CARHSP1 CBLB CCDC3 CCND3 CCR7 CD4 CD40LG CD44 CD69 CD84 CD8B CDADC1 CDC25B CDC42SE2 CHD3 CISH CLEC2D CLIC1 CLINT1 CMA1 CMC1 COX17 CPD CPNE3 CRIP1 CRIP2 CSRP1 CTLA4 CTSA CTSD CYFIP2 CYTH1 CYTH4 CYTIP DBP DDIT4 DHDDS DHRS7 DHX36 DUSP2 DUT EMP3 EPB41 EPHX1 ERBIN ESYT1 ETHE1 FAM89B FAR2 FGL2 FLI1 FLNA FNBP4 FXYD5 GALNT12 GATA3 GBP1 GIMAP4 GIMAP8 GLB1 GLG1 GPX1 GSDMA GSN HMGB2 HMGN3 HNRNPA1 HOPX HSP90AA1 HSPB1 ICOS ID3 IFFO2 IGF2R IKZF3 IL2RB IL7R IQSEC1 ISG20 ITGA4 ITGA5 ITGB1 ITGB2 ITK KAT6B KCTD12 KLF12 KLF3 KLF6 KTI12 LENG8 LGALS1 LGALS3 LIMD2 LMNA LNPEP LRRC8A LRRFIP1 LUC7L LY9 MACF1 MAP3K1 MCUB MDFIC MGLL MT-CO3 NAPEPLD NCOA7 NEDD8 NISCH NPDC1 ODC1 OGT ORMDL3 OSBPL7 OXNAD1 PDCD4 PDE4B PDLIM1 PEMT PFN1 PHF20L1 PLAAT4 PLAC8 PLCL2 PLEC PNP PPIE PPP1R15A PRDX1 PRDX4 PRRC2C PSMB9 PSTPIP1 PTGER4 PTPRC PVRIG RAB27A RABAC1 RBM25 RBP4 RCN3 RCSD1 RDH11 RDX REEP5 RESF1 RFK RGS10 RNH1 RPS26 S100A10 S100A11 S100A5 S100A8 SATB1 SEC61B SELENOW SELL SEPTIN1 SF3B1 SH2D1A SH3BGRL3 SLC25A6 SLC44A2 SLC9A9 SMCHD1 SNTB2 SNX10 SPNS1 SRGN SRRM2 SSH2 STAT4 STK17B STMN1 SUN1 SYNE1 SYTL3 TAGLN2 TCEA3 TCF7 TIAM1 TIMM29 TLK1 TMEM167A TMSB10 TNFAIP3 TNFSF8 TOP2B TPM4 TRA2B TRIM22 TSC22D3 TSPO UBL5 UQCC5 VAT1 VIM VPS13C ZFP36L2 ZNF683 ZNRD2

Column: Table_2.xlsx-cluster_6-gene
Caption: The FindAllMarkers function was used to identify differentially expressed genes (DEGs) across clusters ( **Supplementary Table 2**)  Click here for additional data file
Genes (1168): ABHD14B ABHD16A ABHD17A ABI1 ABLIM1 ABRACL ACAA1 ACAP1 ACAP2 ACIN1 ACTB ACTG1 ACTN4 ACTR2 ACTR8 ADGRE5 ADSS2 AGGF1 AHNAK AKAP13 AKAP9 AKNA ALYREF AMDHD1 ANAPC11 ANAPC16 ANKHD1 ANKRD11 ANKRD12 ANKRD44 ANP32A ANTXR2 ANXA3 AP1S1 AP2S1 AP3D1 APBB1IP APIP APPL1 APRT ARF4 ARF6 ARHGAP15 ARHGAP27 ARHGAP30 ARHGAP4 ARHGAP45 ARHGDIA ARHGDIB ARHGEF6 ARID1A ARID4B ARIH1 ARPC1B ARPC3 ARPC4 ARPC5 ARPC5L ASCC3 ASH1L ATF4 ATF7IP ATOX1 ATP2A3 ATP2B4 ATP5F1C ATP5F1D ATP5IF1 ATP5MC1 ATP5PB ATP5PF ATP6AP2 ATP6V0B ATP6V0E1 ATP6V1F ATP8A1 ATRX AUP1 B2M BABAM1 BAIAP3 BAP1 BAX BAZ2A BCAP31 BCCIP BCL2A1 BCLAF1 BDP1 BET1 BHLHE40 BIN1 BIN2 BIRC6 BLOC1S4 BLTP1 BOD1L1 BPTF BRD8 BRK1 BSCL2 BSG BST2 BTG2 BUD23 BZW1 C1QBP CALM1 CALM2 CALM3 CALR CAMTA2 CANX CAPG CAPN7 CAPNS1 CAPZB CARD19 CARHSP1 CASP6 CAST CBLB CC2D1B CCDC59 CCDC85B CCDC88B CCND3 CCNG1 CCPG1 CCR7 CCT2 CCT6A CD164 CD2 CD28 CD2BP2 CD3D CD3E CD3G CD4 CD44 CD47 CD5 CD52 CD53 CD6 CD63 CD69 CD74 CD79A CD84 CD8B CDADC1 CDC25B CDC42 CDC42SE2 CDC50A CDK2AP2 CDK4 CDKN1B CDKN2AIP CEBPZ CELF2 CEP192 CEP350 CEP95 CFL1 CFLAR CHCHD2 CHD2 CHD4 CHD8 CIAO2B CIB1 CIRBP CIRSR CISD3 CLK4 CMC1 CMTM6 CNBP CNN2 CNOT1 CNTRL COA3 COMMD4 COMMD5 COPE COPS6 COQ10B CORO1A COX14 COX17 COX4I1 COX5A COX5B COX7A2L COX8A CPD CPT1A CREBBP CREBRF CRIP1 CRIPT CRTAP CRY1 CRY2 CSDE1 CSNK1G1 CSNK2B CSTA CTCF CTLA4 CTSB CTSD CWC27 CXCR4 CYBA CYCS CYFIP2 CYLD CYTH1 CYTIP DAZAP2 DBI DBP DCAF8 DCTN1 DCTN2 DCTN3 DDA1 DDOST DDX17 DDX19A DDX3X DDX46 DDX5 DDX6 DGKA DGKZ DHDDS DHRS7 DHX29 DIAPH1 DIAPH2 DNAJC19 DNAJC8 DNASE1L1 DNM2 DNTTIP2 DOCK10 DOCK11 DOCK2 DOCK8 DPY30 DRAP1 DUSP2 DYNC1H1 DYNLRB1 DYRK1B EAPP EDF1 EEF1A1 EEF1B2 EEF1D EEF2 EFCAB8 EFTUD2 EHMT2 EID1 EIF1 EIF2AK1 EIF2S3 EIF3A EIF3B EIF3D EIF3E EIF3G EIF3H EIF3I EIF3K EIF3L EIF3M EIF4B EIF4G2 EIF5B EIF6 ELF1 ELOB ELOC ELOVL5 EMB EMC6 EMC7 EML4 EMP3 EP300 EP400 EPB41 EPHX1 EPS15 ERAP1 ERBIN ERGIC3 ERH ERLEC1 ERO1A ESCO1 ESYT1 ESYT3 ETFB ETHE1 ETS1 ETV2 EVA1B EWSR1 EXOC4 EZR FAF1 FAIM FAM107B FAM117A FAM204A FAU FBL FCMR FDPS FERMT3 FGD3 FGL2 FIBP FIS1 FLI1 FLII FLNA FMNL1 FNBP4 FOS FTH1 FTL FUCA1 FUS FXR1 FYB1 FYN G3BP1 GABARAP GABARAPL2 GAK GALK1 GAPDH GARS1 GATA3 GBP1 GGTA1 GHITM GIMAP8 GLG1 GLO1 GLS GMFG GNAI3 GNB2 GNPDA2 GNPTG GOLGB1 GON7 GORASP2 GPAA1 GPATCH8 GPR132 GPSM3 GPX1 GRAMD2B GRAP2 GRB2 GRK6 GSN GSPT2 GSTO1 GTF2A2 GTF2B GTF2F1 GTF2H4 GTF2H5 GTF3A GUK1 H1-4 H2AZ1 H2AZ2 H3-3A HADHA HAX1 HBP1 HDDC3 HERC1 HERC2 HIKESHI HIVEP1 HIVEP2 HLTF HM13 HMGN1 HMGN3 HNRNPA1 HNRNPA3 HNRNPD HNRNPK HNRNPM HNRNPR HNRNPUL1 HOMER2 HOOK3 HOPX HSBP1 HSD17B10 HSP90AA1 HSP90B1 HSPA4 HSPA5 HSPA9 HSPB1 HTATSF1 HUWE1 HYPK IAH1 ICAM2 ICOS IFNGR1 IFT20 IGF2R IKZF1 IL16 IL17RA IL27RA IL2RG IL7R ILF2 ILF3 IMP3 IMP4 IMPDH2 INPP4B INPP5D INTS10 IPO7 IQGAP1 IQGAP2 IQSEC1 IRF2BP2 ISG20 ITGA4 ITGA5 ITGAL ITGB1 ITGB1BP1 ITGB2 ITGB7 ITK ITM2C ITPR2 ITSN2 JAK1 JMJD1C JMJD8 JPT1 JUNB KARS1 KAT6A KCNAB2 KDM5A KIDINS220 KIF21B KIF2A KLF12 KLF6 KMT2A KMT2C KMT2E KRT10 KTN1 LACTB2 LAMP1 LAMTOR1 LAMTOR2 LAMTOR4 LAPTM5 LBH LBR LCK LCP1 LCP2 LDHB LENG1 LENG8 LGALS1 LGALS9 LIMD2 LNPEP LRP10 LRP8 LRRFIP1 LSM4 LSM6 LSM7 LSP1 LTB LUC7L3 LYSMD3 LYST M6PR MACF1 MAF1 MAN1A1 MAN1A2 MAN2A1 MANF MAP3K1 MAP3K2 MAP4 MAP7D1 MAPK1IP1L MARCHF7 MARK3 MATR3 MBD1 MBNL1 MCL1 MCMBP MCRIP1 MDP1 MED17 MED19 MED30 METTL26 MFF MGA MGAT4A MGAT5 MGST3 MIA3 MICOS13 MIEN1 MKKS MLF2 MORC3 MOV10 MPG MRPL11 MRPL14 MRPL20 MRPL21 MRPL28 MRPL32 MRPL39 MRPL40 MRPL43 MRPL52 MRPL55 MRPL57 MRPS18C MRPS21 MRPS25 MRPS26 MRPS34 MRPS5 MRTFA MSN MT-ATP6 MT-ATP8 MT-CO1 MT-CO2 MT-CO3 MT-CYB MT-ND1 MT-ND2 MT-ND3 MT-ND4 MT-ND4L MT-ND5 MT-ND6 MTDH MVB12A MYCBP2 MYG1 MYH9 MYL6 MYO1F MYO5A MYO9B NAA10 NACA NACA2 NANS NBL1 NCAPH2 NCBP2 NCOA7 NCOR1 NDFIP2 NDUFA12 NDUFA2 NDUFA6 NDUFAF3 NDUFB10 NDUFB11 NDUFB2 NDUFB4 NDUFB7 NDUFB8 NDUFB9 NDUFS4 NDUFS5 NDUFS6 NDUFS8 NDUFV1 NEDD8 NEIL1 NEK9 NEU1 NFATC3 NFIC NFKBIA NFKBIB NHP2 NIFK NIPBL NISCH NLRC5 NME1 NME2 NOL10 NOLC1 NOP10 NOP53 NOP56 NOP58 NOTCH2 NPDC1 NPM1 NR3C1 NSD1 NSUN2 NUB1 NUBP2 NUCB1 NUCB2 NUCLEOLIN NUDC NUDT3 NUFIP2 NUMA1 NUP210 NUP214 OAZ1 OGA OPTN ORC4 OS9 OXA1L P4HB PA2G4 PABPC1 PARK7 PAXX PBRM1 PCNP PDAP1 PDCD4 PDIA3 PDIA4 PDIA6 PDS5A PEBP1 PFDN2 PFDN5 PFDN6 PFN1 PGLS PHACTR2 PHB2 PHC3 PHF20L1 PHF3 PHF5A PHIP PHPT1 PIAS1 PIK3CD PIK3R5 PIM1 PITHD1 PLAAT4 PLAC8 PLCL2 PLD3 PLEC PM20D2 PNISR PNN PNP PNPLA8 POLR1D POLR2A POLR2E POLR2F POLR2G POLR2H POLR2I PPIE PPIG PPIL1 PPM1D PPP1CA PPP1R11 PPP1R12A PPP1R15A PPP1R18 PPP1R2 PPP1R35 PPP1R9B PPP4C PPP4R2 PQBP1 PRDM1 PRDX1 PRDX4 PRELID1 PRKAR1A PRMT1 PRP4K PRPF8 PRRC2C PSAP PSENEN PSMA3 PSMA5 PSMB1 PSMB10 PSMB2 PSMB3 PSMB4 PSMB6 PSMB9 PSMC4 PSMC5 PSMD13 PSMD2 PSMD4 PSMD8 PSME1 PSME2 PTMA PTP4A1 PTPN1 PTPRC PUM1 PUM2 PURA PVRIG PYGB PYURF QDPR RAB10 RAB2A RAB6A RABAC1 RAC2 RACK1 RAD50 RAF1 RALY RANBP1 RANBP2 RAP1GDS1 RAPGEF5 RARA RASA3 RASAL3 RBBP4 RBL2 RBM12 RBM17 RBM25 RBM3 RBM33 RBM39 RBM45 RBM8A RBMX RBX1 RCN3 RDX REL RESF1 REV3L REX1BD REXO4 RFK RGS10 RHBDD2 RHOA RHOG RIF1 RING1 RIPOR2 RLF RNF10 RNF168 RNF181 RNF20 RNF213 RNF216 RNF5 RNH1 RNPS1 ROCK1 RPF1 RPL10A RPL11 RPL12 RPL13 RPL13A RPL14 RPL15 RPL18 RPL19 RPL21 RPL22 RPL22L1 RPL23 RPL24 RPL26 RPL27 RPL27A RPL28 RPL3 RPL31 RPL32 RPL35 RPL35A RPL36A RPL36AL RPL37A RPL4 RPL5 RPL7 RPL7A RPL8 RPL9 RPLP0 RPN1 RPN2 RPS10 RPS11 RPS12 RPS13 RPS14 RPS15 RPS15A RPS17 RPS18 RPS19BP1 RPS21 RPS23 RPS24 RPS25 RPS26 RPS27 RPS27A RPS28 RPS3 RPS4X RPS5 RPS6 RPS7 RPS8 RPSA RRP36 RSF1 RSRC2 RTF1 RTN3 RWDD1 S100A10 S100A11 S100A5 S100A8 S1PR1 SAFB SAP18 SARNP SATB1 SCAF11 SCAND1 SCP2 SDF4 SDHB SEC11A SEC61B SEC61G SELENOT SELENOW SELPLG SEMA4A SEMA4D SENP6 SEPTIN1 SEPTIN2 SEPTIN7 SERBP1 SERF2 SERINC1 SERINC3 SETD2 SETDB2 SETX SF1 SF3A1 SF3B1 SF3B3 SF3B5 SFPQ SH2D1A SH3BGRL3 SH3KBP1 SHARPIN SHISA5 SIGIRR SIT1 SIVA1 SLA SLC25A3 SLC25A39 SLC25A5 SLC25A6 SLC2A3 SLC38A2 SLC3A2 SLC9A9 SLTM SLU7 SMARCA5 SMC3 SMC4 SMC6 SMCHD1 SMDT1 SMG1 SMIM12 SMIM20 SMIM26 SMPD2 SND1 SNRK SNRNP200 SNRNP27 SNRPB SNRPB2 SNRPC SNRPD1 SNRPD2 SNRPE SNRPG SNRPN SNX14 SNX3 SNX5 SNX6 SORL1 SOS2 SP110 SPCS1 SPINT2 SPTAN1 SPTBN1 SRA1 SREK1 SRGN SRI SRP14 SRP19 SRP72 SRP9 SRPRA SRRM2 SRRT SRSF5 SS18L2 SSR2 SSR4 STAG2 STAT1 STAT3 STAT4 STK26 STK38 STK4 STMN1 STMP1 STT3B STXBP3 SUB1 SUCLG1 SUMO1 SUMO2 SUN1 SUN2 SUPT4H1 SUZ12 SYNE1 SYTL1 SYVN1 TAF10 TAF9 TAGLN2 TAP1 TAPBP TAX1BP1 TAX1BP3 TBC1D5 TBCB TBK1 TCERG1 TCF25 TCP1 TECR TFAM TFPT THAP5 THEMIS THRAP3 THY1 TIA1 TIAL1 TIMM29 TLK1 TLN1 TM9SF2 TMA7 TMBIM6 TMC6 TMED2 TMED5 TMED9 TMEM134 TMEM147 TMEM154 TMEM259 TMEM50A TMEM59 TMF1 TMOD2 TMSB10 TMT1A TNFAIP3 TNFSF10 TNKS2 TNRC6B TOMM34 TOMM6 TOMM7 TOMM70 TOP2B TOR1AIP1 TOX4 TP53I13 TPI1 TPR TPT1 TRA2B TRAM1 TRANK1 TRAPPC1 TRAT1 TRIAP1 TRIM22 TRIM34 TRIP12 TRIR TRMT112 TRPC4AP TSLIG3C TSR3 TSTD1 TUBGCP5 TUFM TUT4 TWF2 TXN2 U2SURP UAP1 UBA2 UBA52 UBAC2 UBB UBE2F UBE2L3 UBE2L6 UBE2M UBE2N UBE2V1 UBE4A UBL4A UBL5 UBQLN1 UBR4 UBXN1 UBXN6 UCP2 UFC1 UGDH UHRF2 UNC119 UNC93B1 UQCC2 UQCC5 UQCR10 UQCRB UQCRFS1 UQCRQ USP11 USP15 USP4 UTP11 UTRN VAMP5 VAMP8 VARS1 VDAC2 VDAC3 VPS13B VPS13C VPS13D VPS28 VPS29 VPS35 VPS72 WAS WASHC5 WBP2 WDR70 WDR83OS WIPF1 WIZ WNK1 XBP1 XRN1 XTBD1 YARS1 YEATS2 YPEL3 YWHAE YWHAH YY1 ZBTB38 ZCRB1 ZDHHC20 ZFC3H1 ZFP36L1 ZFP36L2 ZFR ZMYM1 ZNF207 ZNF217 ZNF292 ZNF580 ZNF593

Column: Table_2.xlsx-cluster_7-gene
Caption: The FindAllMarkers function was used to identify differentially expressed genes (DEGs) across clusters ( **Supplementary Table 2**)  Click here for additional data file
Genes (527): ABHD14B ABHD17A ABI3 ABLIM1 ABRACL ACP5 ACTB ACTG1 ACTN4 ACTR1B ACTR2 ACTR3 ADGRE5 ADGRG1 AHNAK AKAP9 AKNA ALDOC ANKRD12 ANKRD50 ANXA1 AOAH APBB1IP APOBR ARF6 ARHGAP15 ARHGDIA ARHGDIB ARHGEF3 ARPC1B ARPC3 ARPC4 ARPC5 ARPC5L ARRB2 ARRDC2 ASNSD1 ATAD3A ATF4 ATP13A1 ATP2A3 ATP6V0A2 ATP6V0E1 ATP8A1 B2M BAG1 BAX BBX BCL2A1 BECN1 BIN1 BIN2 BIRC6 BLOC1S4 BLTP1 BPTF BST2 BTG2 CALCOCO2 CALM3 CAMK4 CAMTA2 CAPG CAPN1 CAPN7 CAPNS1 CAPZB CARMIL2 CAT CBLB CCDC85B CCL4 CCL5 CCND3 CCPG1 CCR7 CD160 CD2 CD226 CD28 CD38 CD4 CD5 CD52 CD8A CD8B CDC25B CDC5L CDK2AP2 CDKN1A CEBPZ CEP350 CEP95 CFL1 CHD2 CHD3 CISD3 CLIC1 CLINT1 CLK1 CLNK CLTA CMA1 CMC1 CMTM7 CNN2 CNTRL COPE CORO1A COX7A2L CREBRF CRIP1 CRLF3 CRTAP CRY2 CSRP1 CST7 CSTA CTDSP1 CTLA4 CTSA CTSB CTSD CTSW CX3CR1 CXXC1 CYFIP2 CYLD CYTH1 CYTH4 CYTIP DBNDD2 DBNL DCTN2 DCTN3 DDIT4 DGKA DIABLO DOCK10 DOCK11 DOCK8 DOK2 DTX3L DUSP2 DUT DYRK1B EDF1 EEF1B2 EID1 EIF1B EIF3A EIF3G ELF1 ELMO2 ELOVL5 EMC3 EMD EPB41 ERBIN ESCO1 EZR F12 FABP3 FAIM FASLG FCGRT FCMR FDPS FGL2 FKBP2 FLNA FLOT1 FNBP4 FOS FOXP1 FYN GABARAP GALK1 GAN GATA3 GCSH GIMAP4 GK5 GLIPR1 GLRX GMIP GNAI2 GNB2 GNG2 GNPDA1 GOLGB1 GPX1 GRAMD2B GRB2 GTF2B GYPC GZMA GZMB GZMK H1-4 H2BC21 HCLS1 HCST HERPUD1 HIVEP2 HK1 HMGN1 HMGN3 HNRNPA1 HNRNPH1 HNRNPU HOMER2 HOPX HSP90AA1 HSP90AB1 HSP90B1 HSPA5 HSPB1 IAH1 ICOS IER2 IFI30 IFITM10 IKZF3 IL12RB2 IL2RB IL2RG IL7R INPP4B INPP5B INPP5D INTS10 IQSEC1 IRF1 ITGA5 ITGAL ITGAM ITGB1 ITGB2 ITK ITM2C ITPR2 JAK1 JMJD1C JPT1 JUND KLF3 KLF6 KLRB1 KLRD1 KLRG1 KLRK1 KMT2A KMT2C LAMTOR4 LAPTM5 LASP1 LBH LCK LCP1 LDHB LEF1 LGALS9 LIMD2 LNPEP LRRFIP1 LSP1 LTA4H LTB LYST MACF1 MAF1 MAP2K2 MAP3K1 MAP4K1 MAP4K2 MAP7D1 MAP7D3 MARK3 MBTPS1 MDFIC MMD MOB2 MOV10 MSN MT-ATP6 MT-ATP8 MT-CO3 MT-CYB MT-ND1 MT-ND2 MT-ND3 MT-ND4 MT-ND4L MT-ND5 MT-ND6 MTDH MTPN MXD4 MXI1 MYC MYCBP2 MYH9 MYL6 MYO1F NACA NAP1L1 NAPEPLD NBEAL2 NBR1 NCR2 NCR3 NDUFS8 NEIL1 NHERF1 NISCH NME1 NOP58 NPDC1 NPM1 NR4A1 NUMA1 NUP210 NUP214 OGA OGT OTUD5 PABPC1 PARP8 PCBD1 PDCD4 PDCD6 PDLIM1 PEBP1 PHACTR2 PHC3 PHF3 PHIP PIAS1 PIGT PIK3R1 PIP4K2A PLAAT4 PLAC8 PLD3 PLEC PNP PPP1CC PPP1R12A PPP1R15A PPP1R18 PPP4C PPT1 PRDX1 PRDX4 PRDX6 PRF1 PRKCQ PRXL2A PSD2 PSIP1 PSTPIP1 PTGDR PTMA PTPN1 PTPN6 PUM1 PVRIG PYURF RAB10 RAB11A RAB1B RAB27A RAB4B RAB5C RAB5IF RAC2 RANBP2 RAP1B RAP1GAP2 RASAL3 RASGRP2 RASSF1 RASSF7 RBBP6 RBM3 RCAN3 RCN3 RCSD1 RDH11 RDX REEP5 RFK RGS1 RGS14 RHOA RHOF RHOG RIF1 RILPL2 RING1 RNASEK RNF125 RPL10A RPL12 RPL13 RPL13A RPL18 RPL22 RPL23 RPL27A RPL31 RPL35 RPL36A RPL4 RPL5 RPL9 RPS13 RPS15 RPS15A RPS21 RPS3 RPS4X RPS6 RPS6KA1 RPS7 RPSA S100A10 S100A5 SASH3 SATB1 SCAF11 SDF2L1 SELL SEMA4A SEPTIN9 SERINC3 SESN1 SETX SH2D1A SH2D2A SH2D3C SH3BP1 SHISA5 SIPA1 SLAMF7 SLC25A6 SLC3A2 SLC44A2 SLTM SMC4 SMCHD1 SNRK SNTB1 SNX10 SORL1 SP100 SP110 SPAG7 SPINT2 SPNS1 SPTAN1 SPTBN1 SRGAP3 SRGN SRRM2 SSBP4 STK17B STK26 STK38 SYNE1 SYNE3 SYTL1 TAB2 TAX1BP3 TBC1D5 TBCB TBX21 TCF7 TERF2IP TFPT THY1 TLN1 TMBIM6 TMEM154 TMEM156 TMEM160 TMEM9B TMT1A TNFRSF14 TNFSF8 TNRC6B TOP2B TOPORS TP53I13 TPM3 TRAT1 TRIB2 TRIM22 TRIR TSC22D1 TSPO TTYH1 UAP1 UBA2 UBB UNC119 UNC93B1 UQCC2 USP48 UTP3 VAMP8 VCF1 VIM VPS13D WDR1 YBX2 YEATS2 ZAP70 ZEB2 ZFP36 ZFP36L1 ZFP36L2 ZGPAT ZNF292 ZNF428 ZNF512B
